Gene lists read by software from the paper's tables and supplementary files (Rummagene). Names were converted to human gene symbols, whatever the organism studied; row order is not kept.

Genes (15): ACTB ATP5PD B2M GAPDH LPL MRPL41 MRPS7 MYL6B NDUFA9 PPIA PRKAG3 RPL39 SDHB TBP UQCRC2
Column: JME-21-0212.nxml--Gene_symbol
Caption: System (Applied Biosystems). Specific pairs of qRT-PCR primers for nine selected genes were used (**Table 1**)  qRT-PCR primer sequencesRPL39MYL6BPRKAG3LPLNDUFA9SDHBUQCRC2COX4A1ATP5PDMRPS7MRPL41ACTBPPIAB2MGAPDHTBP

Paper: PMC8679849
